Source: Rummagene, which extracts columns of genes from supplementary tables. Genes are given as human symbols even where the study used another organism, and not in the table's order.

Genes (13): EVX1, MECOM, FOXH1, MYT1L, CRX, CREB1, STAT6, NFAT5, ATF6, TP53, BHLHE40, HSF2, ETV3
Column: pone.0096306.s001.docx-1-TF
Caption: Table S1 in **File S1**  Table S1, Multivariable modeling of clinical covariates with echocardiographic parameters. Table S2, Transcription Factor Binding Site analysis of SNPs found in the CMA1 locus by sequencing. Table S3, Variants found in the CMA1 locus by sequencing. Table S4, Association between SNPs found in CMA1 locus by sequencing and natural logarithm of Left Ventricular Mass Index in males.(DOCX)  Click here for additional data file

Paper: PMC4019480
